Paper: PMC11439668
Gene lists read by software from the paper's tables and supplementary files (Rummagene). Names were converted to human gene symbols, whatever the organism studied; row order is not kept.

Column: fgene-15-1438375.nxml-TABLE_2-Gene
Genes (18): AADAC, ALX4, APCDD1, BCL2, CITED4, DMRTA2, FAM9B, KLF15, LRMDA, MSI2, PRKD1, RHOBTB1, SETBP1, SSPN, TET2, TIMCC, TWIST2, WNT10A

Column: DataSheet1.PDF-0-Gene_of_interest
Genes (9): CITED4, DFFA, DMRTA2, ESPN, FOXD2, LCLAT1, PRRX1, SOX13, WARS2

Column: DataSheet1.PDF-1-SRD5A2
Genes (18): AADAC, ALPL, BBX, CDCA7, CENPW, COPB2, DKK2, HOXD3, IRF4, KLF15, LOC124906010, PAX3, PDGFA, RUNX2, TET2, TIMCC, TWIST2, WNT10A

Column: DataSheet1.PDF-2-TWIST1
Genes (17): ALX4, APCDD1, AUTS2, FAR2, LGR4, LRMDA, MKLN1, MSI2, PRKD1, PTHLH, RHOBTB1, RSPO2, SETBP1, SSPN, TCF12, TRPS1, ZNF462

Column: DataSheet1.PDF-3-BCL2
Genes (6): AR, FAM9B, PAX1, RUNX1, TFAP2C, UBE2G2
